Paper: PMC7442652 (part 12 of 14)
Gene lists read by software from the paper's tables and supplementary files (Rummagene). Names were converted to human gene symbols, whatever the organism studied; row order is not kept.

Column: 41467_2020_17876_MOESM7_ESM.xlsx-Data_4-Unnamed_9
Caption: network is built by extracting PPIs from PPI network between cell-type-specific genes (Supplementary Data **4 and Supplementary Note 4**)  Supplementary Data 4
Genes (1543): EPHB6, DNAJB1, SLC2A1, CAV1, CDC42EP4, MYL6, CIC, TXN, C11orf58, PHLDA3, COX4I1, APOL3, RBCK1, SSBP2, PCCA, HRCT1, FKBP9, LRAT, MGAT1, SUSD6, HUS1, MAP4K2, HRH1, GNAI2, NUCLEOLIN, BAG3, EPHX1, RAPH1, HLA-DPA1, GPRC5C, GALNT15, MGST1, ANXA5, FOSL2, SORBS2, MGST2, NCOR2, P4HB, WASF2, PKIG, EIF5B, NRBP2, CTTNBP2NL, MAPK8IP1, ADAP2, RPL5, RARRES2, MTHFR, EZH1, PLEC, ENPEP, CYSTM1, KTN1, SPEG, MPZL1, TNC, NID1, DLD, GPS1, F3, FKBP5, EIF1, YBX3, SLC24A4, TP53BP2, GSTP1, NAMPT, NCALD, COQ10B, EHBP1, TFPI, DDX24, COL6A1, AGRN, RPS18, ANXA1, LRIG1, KLF2, S100A13, TENM4, RHBDD3, NOP10, FBLN5, PTPN14, PLAT, MVP, COL4A1, RPL35, PRX, NFAT5, HERC2, RBPMS, ADD1, SMC5, STAT5B, PLCE1, ANO2, RHPN1, GNG12, F10, DFFA, TACC1, TUBB4B, MT2A, SIGIRR, TNFRSF1A, PPP4C, PIGL, RNF114, NTRK3, PAMR1, SMARCA2, RPL4, PRKD3, SEC62, IGFBP7, ACTA2, CALCOCO2, S100A16, TCTA, FGD5, SUN1, S100A11, RAPGEFL1, ACSL3, SLC66A2, OSMR, POM121, ENO1, CEBPD, MIDN, SERPING1, KLHL18, PSME1, LIMA1, RNF144B, UQCRH, NSMF, RPL23A, GTF2A2, TBC1D4, NFIB, CCDC85B, SLC26A3, STK24, DDAH2, ARL3, DAB2IP, EMP1, RPS3A, ATP1A2, PDXK, ARPC2, SERPINH1, AFF1, PLXNB1, FAM177A1, YAP1, FASTK, PLEKHA5, GSAP, DUSP1, ST6GAL1, CALD1, PRKCA, HPSE2, NDUFB9, PDLIM7, PLSCR1, TPM3, RASAL2, PLEKHA6, ATP1B2, AEBP1, SQSTM1, AKT2, ZBTB43, LRCH1, RPS3, MLEC, CACNA1C, NUPR1, COX7C, SRP14, GLUD1, GUK1, ANKRD37, RUNDC3B, ALDH1L1, TPM1, OST4, CNTNAP1, SLC3A2, SLC6A13, ARFGAP1, ARHGEF4, ETS1, SMPD4, HNRNPF, SLC2A4RG, TEK, CUL3, RBM17, CFLAR, FSTL3, PRRX1, CALHM2, CGNL1, AGT, MYL12B, AGFG2, WDR45B, ARL6IP4, TPM4, CD81, ADRM1, SUPT6H, SARAF, KRAS, REV3L, BST2, RAB40C, SYNE2, MTA1, NCOA6, TTC39C, RPS25, BAIAP2, PIEZO1, ICAM1, COL5A3, SF3B3, IMMP2L, SP1, TGM2, GIMAP6, MT1A, ZSWIM5, IFITM3, BLCAP, BCAM, NEMF, SLC1A2, H3-3B, CCDC50, ARHGAP18, INPP5D, ATAD2B, EDC3, TSSC4, SLC12A7, C1S, NDUFB2, SEC14L1, PLPP1, EIF4G2, PCGF3, SMAD3, RPL14, GBP1, SDCBP, C11orf96, SPEN, RAD23A, TMEM132A, ANXA3, EMCN, MARCHF3, CA4, KDM5B, GNAI3, AP2B1, VIM, PTBP1, GFAP, ESYT2, PPP1R15A, LUZP1, APLP2, CADPS2, ATF4, EXPH5, FCGRT, NOSTRIN, G3BP1, ITGB1, ATP6V1G1, C1QTNF1, ESYT1, IL6ST, C19orf44, RPL12, CRY2, SRSF7, FLI1, BMPR1B, PCOLCE, HSPD1, DIAPH1, VCL, PPP3CA, RPS28, SBF2, CRY1, NAV2, FNDC3B, RGS6, BSG, TTC7B, PPP1CA, DGKZ, LAMA5, ANKRD52, UFM1, SNRPD1, DPM1, PYGB, IL32, OSGEP, CLEC16A, ITM2C, CDKN1A, MYL12A, ZFP36L2, NEBL, CDH5, RPS11, C12orf57, CIB1, FAM162A, ST8SIA6, OS9, PALM, TGFB1I1, SYNPO2, EML4, CTTN, PLEKHG1, MAN1B1, PXN, OGFRL1, ALDH1A1, SERPINB6, ISG15, SDS, SMCHD1, RPLP2, CNOT8, LAMA2, DIDO1, ZNF90, SH3BGRL3, RPL37A, PACSIN2, NOTCH2, LOXL2, TXNDC15, RSBN1, RAPGEF1, CFH, CD63, ZEB1, VPS13D, ATP8B1, REEP2, ADAM12, RASL12, FLYWCH2, PAPLN, PLPPR4, HNRNPA2B1, MAP3K6, DNAJA1, GPX4, BCL6, PNPLA2, PALMD, RAN, LY6E, ZFYVE28, RAB34, ANKS1A, TNFRSF1B, BTF3, DLST, DGKH, MORF4L1, WTIP, PRELID1, ITPKC, PMM1, SLC7A1, HBA2, ATN1, ZFP36L1, ITSN1, CEP20, TRIO, ATP7B, CYYR1, NSUN6, LPL, RNF19A, DOCK9, HNRNPA1, TRAF5, BAIAP2L1, SPOCK2, ANO6, CAPN1, LASP1, MAP3K5, PDE7B, CAV2, TBC1D1, EGFL7, CSGALNACT1, UQCRB, PARP14, STAT3, SLC7A6OS, C2CD2, TXNRD1, KIAA0930, FGFR1, DENND2A, TPM2, RFX4, NHERF2, ABCA9, TAGLN, PAIP2, WDR6, HIF3A, TPR, PTGDS, DNAJC8, S100A10, SAMD4A, HNRNPH3, AHDC1, C1orf54, SLCO4A1, ZFYVE21, CAP1, DHX9, MYH9, HES1, YWHAB, TCF7L1, SBNO2, METAP2, RPS27, RPL3, ZBTB38, MYO1C, CPE, KALRN, CNOT10, NDUFA6, MCL1, TMEM88, MLF2, SORBS1, GGT5, PTGES3, UQCRC1, SYNM, INPPL1, SLC6A12, TIMP3, ABCG2, MX1, CDK11B, NUP188, GBE1, MT1E, SKP1, SLC25A18, HNRNPA3, PSMA4, PAM, WTAP, GIGYF1, GLIS3, ACSL5, FBXW5, TCF4, PSMA7, MYL9, MEF2C, THYN1, TPD52L1, RGMA, RERGL, PACS1, ABLIM3, IFFO2, IFT43, MAP4, HLA-A, PRKG1, CCL2, MYO10, COL7A1, ACADVL, ACTB, NEK6, FXYD5, HADHB, GLI2, ICAM2, AFF4, RPS8, EEF1D, VWF, PLSCR4, PFDN5, SERBP1, HERC4, CABIN1, ID2, CLIC4, SRRM2, MORN1, FRMD3, ZC3HAV1, LRRC8A, MFHAS1, MAML2, CCND3, ITPR1, AMOTL1, SLC14A1, CDK10, SEH1L, ITM2B, CACHD1, HEG1, MAN1C1, PTN, CAMK2D, FRZB, OMD, CLUH, ITGA5, BCR, HSP90AB1, UBA2, DTX3L, ACTR2, RAP1B, RPS24, ESAM, CDKN1B, PSMB4, HILPDA, MAP3K8, SNRK, TMOD3, SLC5A6, ACAT1, PHF1, RIN2, HDAC4, BMPR2, GPR85, PKM, NPAS2, TGFBR2, PRR14, RPL34, PPP2R5C, GPCPD1, RPL32, HDAC7, IRF1, RELL1, ATF3, NR3C1, LMNA, ADIRF, CCDC107, NFATC4, SGSM3, DDIT4, GJC1, GPT2, CHSY1, SPIDR, P4HA2, SKI, DCLK2, GYPC, NIBAN2, PSMD1, NR4A1, EPC1, CLU, SLC2A3, RPS15, CDK5RAP3, TDRP, MT3, CAPZB, CCT3, PTTG1IP, NCOA1, ESR2, FOXO1, MED1, LINGO1, GPC1, GATAD2B, H1-0, CDC37, TJP2, MAMDC2, UGCG, PHF21B, FRY, SBDS, DYNC1H1, FHL2, STING1, SSR2, ENTPD2, SYMPK, EMP3, SNTA1, MGLL, HAT1, LAMA1, SERPINE1, RND1, CYC1, SNRPB2, ARID5A, SH2D3C, AGGF1, AQP4, ETV6, PTEN, ADM, LMO2, BTG2, SSU72, DENND2B, ID3, PDZD2, NAV1, TMEM259, CLTCL1, CAPN2, CRIP2, GPC5, ARHGAP29, FOXN3, PITPNC1, PDE8B, LPIN1, RABAC1, PPFIBP1, PTPRM, IMPDH1, AQP1, ENTREP1, NFE2L1, AKAP13, CUL1, PCMT1, RCN1, MGAT4C, ZNF385B, PPDPF, TCAF2, SH3BP2, IFI6, RBM5, ACSBG1, PDAP1, TRPM3, ASXL1, CLIP1, DDX18, MMP14, JAM2, ITGA10, RIMKLB, USP53, BBLN, DPP10, SVIL, PPP1R12C, ADCY2, CSTB, ZMYM4, ATXN10, CARD19, EML1, BNIP2, WIPI1, IFI44L, AXL, SON, SHISA5, BMS1, LBH, SEPTIN9, DAP, ADGRL4, CREM, RPL30, SF1, FADS2, TRPC3, PTPN12, A4GALT, TNFRSF10B, PDZRN3, THSD7B, ARL15, RPLP0, EIF2AK2, PLXNA2, SESN3, ERG, APOD, HNRNPK, ITPRIP, DCXR, CD109, CNBP, GFOD2, ARSG, UPP1, NR2F2, CXCL12, GRINA, RBFOX2, SLC7A5, RASSF1, IFNGR1, BCAP29, RNF25, CTSA, LCAT, ABCA1, ELOVL7, RERG, SREBF1, EBF1, PTPRB, SLC9B2, CRB2, PIM3, RHOC, ASH1L, TPT1, FLNB, MYO1E, RAVER2, KLF9, POMP, SHC2, ATF6B, SGF29, TTC28, EXTL2, CUL4A, PDE3A, SLC16A1, CCDC28A, ESD, TMTC1, ATXN2L, ILK, B3GAT2, SLC19A1, SLC38A1, SLC1A3, ANKRD44, IGFBP6, EIF2B5, SERF2, SH3GLB1, PRPF8, ATP6V1H, ADAMTS15, ZBTB16, SLC25A3, PAWR, RPS23, FADS3, ARAP3, RPL8, EPS8L2, RPL27A, NCS1, GUCY1A2, CLDN5, SIPA1L3, TPST2, ISCU, EVA1C, WHR1, HBA1, RGS5, SNED1, GNL1, TNRC6A, REXO2, PLK3, LAMTOR4, PFKL, PITPNM2, RALGDS, GNB1, LDHA, CDK9, PRELP, RPL13A, GRK5, RNF181, ARF1, DCTN3, ZIC1, LAMC1, IFI27, XRCC6, GPX3, LMBR1, SMTN, RBMS1, KLF6, HPCAL1, ILF2, GTPBP2, CHD2, P2RY14, ZFHX3, EGFR, BUD31, IDH2, ALPL, FAU, MN1, COX4I2, TMEM63C, RPS9, ECM2, COBLL1, AHNAK, CD9, SPRED2, HMGB1, CHFR, GNG5, ACO2, GALNT16, PPP1R12A, SNRNP70, RPL19, RPS2, CEMIP, ABLIM1, ADGRG1, CNTNAP3B, ADAMTS9, RORA, ARLN, NACA, RCSD1, LRRC58, TEFM, CLTB, BTG1, ITPKB, YME1L1, VPS35, ACTG1, CAPZA2, STAT1, ETS2, C2orf72, APOLD1, MASP1, KLHDC10, LAMB2, HNRNPH1, SLC40A1, PLXDC1, ERH, OSBPL6, CPNE8, IST1, MSH3, NUP214, SCAF8, DLC1, IGF1R, GNAL, MNAT1, LAMB1, GSDMD, TAGLN2, ALDOA, PRKCH, UBA52, EIF4EBP2, RBMS3, APLNR, RPL7, ODF2, RPL15, NRG3, RPL13, RPL29, TRIM56, RNF19B, HIF1A, RPL31, GOLGA7B, APOE, ENSA, HSF1, OXA1L, ACTR10, MYOF, VGLL4, YIPF5, RPS20, ANGPTL4, FGFR3, RPL24, ARHGEF1, RHOJ, ACER2, ROBO4, ZBTB7C, PLAC9, USP15, DDX5, NEK5, MYRIP, NDRG2, SLC39A8, SRGN, GADD45B, HIPK3, WNK2, MACF1, SFPQ, LONP2, GPATCH8, GPSM1, PDLIM5, RUSF1, GFUS, HMCN1, ARPC1A, ARHGAP42, ITGA7, NFIA, KLHDC8B, CWC15, TRIM38, TMEM204, LTBP3, OSER1, LATS2, SEMA4B, FAM162B, GALNT18, CNST, HSPA1A, RHOB, COX5B, SEPTIN11, RNF168, GADD45A, NRCAM, NPM1, SEPTIN2, FARP1, ITGB5, RUFY1, RAPGEF4, ZFP36, FOXP1, DDX17, ARHGEF10L, P4HA1, ELMOD1, CACNA2D3, TMA7, OSBPL5, CD44, SLC7A6, MED15, RPS13, LENG8, LYST, FMO2, WDR33, H2AZ1, PSAP, NBEAL1, SORBS3, CTSC, RPLP1, SLC35H1, SLC7A11, NXN, RAC1, SLCO1C1, RPL35A, TLE1, PGF, DBN1, LRP1, PFN1, UBR2, LCNL1, XPO5, DEAF1, ARL4A, ZNF706, HSPH1, BCLAF1, SUN2, RUNX1T1, ECE1, DHRS12, COL4A2, SERPINB1, RUVBL1, ATP1B3, TEAD1, MRPL41, SPC25, MOB2, CYTH3, SMOX, VPS13B, DTNA, RSU1, RPS19, LDB2, CDH6, CD59, NDUFB4, HCFC1R1, COX6B1, DLGAP4, BNC2, TIE1, PSMD4, ST6GALNAC1, CLEC14A, TMOD1, SLC39A14, GJA1, ARHGEF17, ACACB, TCEA3, SPTAN1, SLC20A1, CLIC1, NES, PRPF19, CCDC40, CHST1, ZSWIM8, ASAP3, WDR55, ARMC9, MRPL55, ABCC9, AMBRA1, TM4SF1, PDGFRB, LAPTM4A, LZTS1, C16orf89, RPS17, RPS14, C1R, C3, PLXND1, ACOT11, SLC1A1, BCAT2, LRP4, KNDC1, ZNF609, BHLHE40, PCBP2, CST3, CTNND2, SAFB, GARRE1, TMEM248, RCC2, ATP10A, SPTBN1, DAAM1, BLTP3B, GLG1, SLC8B1, CCNI, ELK4, CCNL1, CD46, HOPX, CYB5R3, HLA-C, RPL41, FAM20C, RPS27A, CAMK2B, B2M, ANXA2, PHLDB2, DNAJC15, CNOT6L, RMDN1, SIK2, CPT1A, UTP6, HYAL2, PON2, PLTP, LMAN2, TIMM10, MAP4K3, OBSL1, RASGEF1B, MGP, FEZ2, TACC2, TPST1, GGACT, PPP1R9B, STOM, MSI2, AKR1C1, ADAMTS14, RPL38, DHX30, COLEC12, MGST3, DSTN, RASSF4, ATP2B2, FOS, ADCY9, RBMS2, SWAP70, PFKFB3, WWTR1, GABBR1, BRD2, ID1, MSRB3, TNFSF10, SDC3, HLA-B, FYRD1, SLC47A1, OPTN, ACTR3, XAF1, AHCYL1, NOTCH3, ZMIZ2, JUNB, PRMT1, CRIM1, JAG1, TMEM150A, DDB1, SEC24B, CARM1, PIGQ, VPS28, SCAND1, LGALS3, IFIT1, NOD1, RPL28, CDH11, PEBP4, NET1, TSHZ2, ARRDC3, MST1, FYN, KIAA1755, WDFY1, DHX36, SMAD6, PPIC, RALBP1, SLC20A2, CAPNS1, SAR1A, GIMAP4, KAT2A, TSC22D1, SGIP1, DPYSL3, HAX1, GOLGA7, BAALC, ASPNAT, GTPBP4, FAM219A, PTPN9, TMED2, MECOM, HERPUD1, ASPSCR1, UBL5, ARHGAP26, WWC1, TMEM132C, DAO, ZMIZ1, HMCN2, GNB4, NAA38, B4GALNT4, RASIP1, NKAIN4, MT1G, DNAH11, TRAM1, PRICKLE2, RPS16, STX12, JAK1, SLCO2B1, IFITM2, A2M, PRSS23, PARP9, B4GALT5, EMP2, NFKBIA, FN1, YWHAE, IFI16, PODXL, TST, ECH1, YJU2B, EZR, LONRF1, SLC39A10, HIGD1B, LGALS1, ENG, KLHL20, RPS6KA2, IL6R, CDC42EP3, ITGA6, SYNE1, NEDD9, DCLK1, FAM133B, NMB, TRMT112, AKT3, MBTPS1, PIP5K1A, ARHGEF12, FKBP10, RCBTB2, KIF5B, VCP, MCC, HSPB1, COL4A3, ATP2B4, ITIH5, ENO2, CHCHD10, NDUFA12, S100A6, KANK2, SPPL2A, FMN2, DGKG, PARD3, SF3B1, PITPNA, DPM3, EPHA4, GIT1, COXFA4L2, ARHGAP31, PABPN1, ERCC5, IRAG1, POLR2L, USP18, PLCB1, UTRN, PBRM1, RAMP2, C6orf89, LIMS2, ECHDC2, UBASH3B, JMJD1C, EPS8, UNC13B, NRP1, ABTB3, ADGRF5, ARHGAP10, GHITM, PTPRG, AP2S1, AKAP12, IGFBP4, DAZAP1, MFSD2A, CIRBP, PDLIM4, DNAJA2, INSR, VAMP5, SOX4, MYO9A, NSMCE1, RHOA, NR3C2, COPA, TNFRSF10D, PERP, PPP1CC, RAB13, CRIPT, GFRA2, IKBKB, PLEKHA7, ZNF385A, PLCD3, EPM2AIP1, CMIP, S1PR1, FAM107A, ABR, TNS1, PTH1R, MICALL2, DUSP6, PRMT2, DUSP23, DYNC2I1, ANGPT2, TMEM208, RPS6, AGFG1, CEP112, NALF1, TMEM109, PLOD2, SDC4, CTNNA1, FNBP1, CDHR3, CSRP2, PARK7, PLCD1, SMIM3, ANAPC11, PLCB4, HSPBP1, DOCK6, DCPH1, NDUFS5, DHRS7B, LAMC3, ARPC1B, CEBPB, ANTXR1, WARS1, DGKB, ISYNA1, UACA, ITGA1, TCF25, PPFIA1, ZNF665, DCN, ARFGEF2, MFGE8, HEYL, IFI35, GAS6, PCYOX1, CPSF4, SLC75A1, PYROXD2, IL4R, GJA4, SCARA3, ROCK2, SIPA1L2, CC2D1A, HLF, SEC61G, MT1M, GIMAP7, HBB, GAPDH, FDPS, EPAS1, RAB11A, LEPR, ELAVL1, TMEM243, KDM3B, GPER1, EEF1A1, APOC1, SOCS3, RAPGEF2, GRM8, CLEC1A, APC, THRAP3, KIAA0040, KCTD12, RAB11FIP3, EEF2, GNG11, LAMA4, CD151, H2BC5, RPL11, ARHGDIB, THSD4, RHBDL3, KCNJ8, SRSF3, PTPRA, RPA1, LDLR, TNS2, NPIPB5, HECTD1, CD34, ZNRF3, CD58, UBP1, TECR, RPS5, RABGAP1, MFAP1, XBP1, CDC42BPB, ST6GALNAC3, AP3S1, RPS7, SMAD9, SLC6A1, SMIM12, FLT1, ZNF544, RPS29, SNTB2, PRRC2A, EDNRA, HSPB8, HLA-F, TMED9, ATP9A, MYO1B, SPARC, SPARCL1, KCNE4, SMG6, TPCN1, RGL3, MTCH1, ATP6V0E1, SLC30A10, EDN1, MAPK4, VDAC2, LEF1, TMSB10, CYBA, JUN, ERC1, RAB12, KCNT2, RYR3, NDUFS3, PMEPA1, PDE10A, ITGB4, SLC44A2, PHF10, KLF12, TMEM67, FABP5, RPL21, CNN3, HSPA1B, RPL23, ACTN1, ABCB1, SCNN1D, CPAMD8, CAMK1D, SLC38A11, GARS1, IRAK3, TPI1, CAMTA1, PA2G4, DLG5, AIF1L, HLA-E, RING1, TSPAN9, PPIB, FAM20A, TNXB, HS6ST1, SGPL1, RPL10A, PER2, PDS5B, UBC, KIF22, JPH2

Column: 41467_2020_17876_MOESM7_ESM.xlsx-Data_4-Unnamed_10
Caption: network is built by extracting PPIs from PPI network between cell-type-specific genes (Supplementary Data **4 and Supplementary Note 4**)  Supplementary Data 4
Genes (1544): L3MBTL4, USP25, MNDA, NAGK, C5AR2, CMTM7, SH2D3C, SRGN, CAPG, SLC12A9, JDP2, UBAP1, TRIM5, BCL2A1, PRKD3, SAMD9L, MAP3K3, TANK, NRP1, ANKRD11, TCF25, CAST, SLC7A6OS, RUNX2, HM13, ERGIC1, ITGAL, CXCL16, TNS3, ZNF331, LIMK2, DENND3, APEX1, KDM7A, EVI5, OGDH, DNASE2, ETV6, SIPA1L2, GBE1, NT5C2, RANBP2, TRERF1, RNF144B, RBBP5, PLAC8, DDX50, MEST, ACTR2, FEZ2, SETD3, NCOA2, GRAMD1A, BTAF1, PPARG, TRIM22, PABPC1, P2RX1, CROCC, SCPEP1, REL, HLA-F, DCK, DNMT3A, ZNF267, ARSG, ARFGAP3, TBC1D16, PDPN, RPL36, HLA-E, SELPLG, STOM, PPP3CA, FCGR1A, CYRIA, DCTN4, RREB1, AIF1, WAPL, FAM168A, KCNQ3, TNPO3, NUFIP2, GLIS3, GMFG, ASAH1, FARP1, OLR1, IRAG2, HNRNPH1, PHC2, EIF5B, ELAVL1, PROCR, CX3CR1, RGS12, ARID1B, TMEM119, PKD2, KLF6, TMEM154, APBB1IP, CLEC2B, SNX29, CGNL1, UBA2, ITPR1, CLEC7A, SENP5, S100A11, AKT3, RPL14, ITGAM, DTNBP1, MMS22L, ZNF148, CAPZA1, IL27RA, CDYL, PIK3CG, SND1, PARL, CCND3, RBAK-RBAKDN, C5AR1, ADPGK, DTX2, SIRPA, HCST, CD53, GNB1, APH1B, CACNA1D, LYPLA1, AGO4, ARHGAP18, DUSP1, H2BC21, NSUN4, SLC23A2, TRAK1, ASCC2, RAP1B, STAMBPL1, FKBP5, DCTD, STRBP, MERTK, CXADR, NPC2, RNASE6, RPL12, NCOR2, SAMHD1, SKAP2, TLR2, TXNRD1, EEIG2, CD68, USP24, TAOK3, IL4R, UBASH3B, TLR10, ITPR2, CHEK2, RBM47, SERP1, ARHGAP26, FYRD1, VMP1, PYCARD, PREX1, PPARD, TUBA1B, INO80, NFIC, NFAT5, RASA1, TRA2B, RCC2, XRN1, C2CD5, ETV5, RPL10A, WDR75, FCGR2A, MICAL1, CD83, KCMF1, ZNG1A, WDFY3, RAB1A, RPS28, KIAA0319L, TRAF3IP3, STIM1, HSPH1, FOXP1, DOCK8, HSPA9, MIS18BP1, SDCBP, NIPAL2, COTL1, SETBP1, PALD1, ARPC1B, WAC, MANBA, GADD45B, RGS18, FERMT3, ARID2, MX2, PSTPIP2, MCL1, HNRNPM, GSTM4, SLC1A5, ANKRD17, HHEX, ME2, IL17RA, STAT6, PPP2R5C, PPP1R12A, GSTM3, SMYD4, KAT6A, PADI2, ZC3HAV1, INPP5D, UPF2, HMGB2, TNRC6B, GNA13, MR1, CSK, LCOR, CREBBP, ATL2, LIPC, FGF20, SLC11A1, ID2, CLEC2D, IRF8, XPO5, DCP2, AAMP, PFDN5, TANGO6, HNRNPA0, C1orf162, BTBD9, SMG6, FCGRT, NFKBID, RPS3A, SP140, PCED1B, ST6GALNAC3, SLC2A13, SLC2A5, CERS6, PUM1, TANGO2, ARHGDIB, EGLN1, SLC8B1, SYT6, ADGRE2, MORC3, GPD2, PARVG, EEF1D, LYST, DENND2B, IFI44L, KDM2A, CDCP1, RPS6KA1, IRAK4, RPL23A, BLNK, MAPKAPK3, TNFAIP2, FKBP15, NCOR1, RPL23, PDGFC, CHD9, ZNRF2, PAPOLG, UVRAG, BAG3, MAML2, FAM177B, SPP1, AAK1, WNT5A, KDM3B, MKNK1, RPS29, LAP3, REEP4, PICALM, PLEKHO1, HLA-DPB1, ADAR, ELF1, ATP13A3, DDX21, RPL15, PIK3AP1, MTF2, E2F3, XKR6, NCK2, ATF7IP2, PFDN1, RAPGEF1, FTL, DEF6, ARLN, GDI2, LDLRAD4, PLCL2, PLK3, FGD2, SP140L, UBE2E2, POLG2, RSRC1, GRID2, HEXB, PARP9, CMKLR1, ACSL1, ADAM28, DOCK4, TGFB1, PLA2G15, SLC47A1, CCAR1, FNDC3B, AFF4, SEPSECS, MAN1A1, MAN2B1, TBC1D22A, AQR, MLXIPL, AP3B1, ANGEL1, ADCY7, RCBTB2, BNC2, CELF1, ERAP2, BTN2A1, CHCHD3, SIPA1L1, GPX7, MGAT1, DLEU7, CHRFAM7A, SIGLEC10, PRDM2, CTSH, NUP93, TMOD3, ZNG1B, AFF1, SP3, AP3M1, ZNF791, CDC27, JAK2, SESN3, TMX1, PAN3, INTS6, TSPAN14, SMAD3, ARHGAP24, DUS2, WWC2, GPR17, MOB1B, RHOQ, LUZP1, IL6ST, PRP4K, SF3A3, ANXA11, CCL2, CD63, RPL30, BIN2, CEBPB, PTEN, ARRB1, RASAL2, CCDC146, RPS17, XRCC5, IKBKB, NEK6, BCL2L1, SOAT1, H2AC6, TGFBR2, KTN1, ADAP2, CAPZA2, GATAD2B, CAB39, PACS1, NOD1, RALY, RARS1, IL15, SLC38A9, SEC31A, IFI16, B4GALT1, UNC13D, RPL28, KCNIP1, NRIP1, GRK5, STX7, MAPK14, RYR1, ABHD11, AZIN2, PUM2, ERAP1, STK32B, C1QB, ABCA1, MS4A6A, MSI1, ELF2, NCF4, SYNDIG1, IER3, ADAM9, PDE3B, PILRA, RNASE10, HLA-DQB1, TAB2, BAZ1A, RGS19, DDI2, TMEM131, BASP1, SETX, NCF1, VPS13D, CD84, PTPRC, MARCHF2, SUSD6, SH2B3, CYBA, SUZ12, C1QA, PIK3R1, RAB5A, TPK1, MAP3K8, SFT2D2, RPS27A, TTC7A, EYA3, PTPN1, RLF, FXYD5, RNF149, TM6SF1, RPS27, RGS16, AXL, ADAM17, SYT17, RALGPS2, ARHGAP12, RPLP2, FOS, RUFY1, KBTBD12, KDM4B, NAMPT, CD226, ZCCHC10, FGD4, DDOST, H2BC18, VASP, CNBP, RPS6, DARS1, ESRRA, ASH2L, SLC16A3, CCNI, GLIPR1, SPG11, EIF2AK2, MALT1, RPLP0, TBC1D2B, GRB2, MTMR3, EBI3, PDGFB, PRKAG2, EIF2S2, WIPF1, ARMC9, FRMD4A, GRN, PTPRE, IER2, CASP8, MRRF, SNX13, IFNGR1, TFEC, CCNC, TBL1XR1, DDIT4, CSNK1D, KRAS, RPS18, MPZL1, HLA-DRB1, PSMA3, UBAC2, RAF1, RPL35A, HIVEP3, FAM13A, DHRS9, TRIM14, R3HCC1L, MED12L, CYRIB, ARFGEF2, VOPP1, IL10RA, C1orf54, TMEM168, SPECC1, GNAS, FIG4, MSR1, DDX5, BHLHE40, ZEB1, SLC7A7, PROS1, TBC1D14, ACTB, LSM8, FNIP2, CD4, WWP2, MIOS, CPM, APAF1, CTSB, SPRED1, EPB42, RAB31, ADAMTS10, BCKDK, IFNGR2, GIT2, MARCHF1, GPCPD1, EPB41, NCOA3, PTPN9, LY86, FMNL1, EXD3, SLC15A4, GALNT10, RIN2, PFKFB3, ARAP1, CDKAL1, NCK1, RIGI, WBP1L, GPATCH2L, SLC43A2, ATP2C1, EP300, TMEM51, EPC1, HSPBAP1, POU2F2, WIPF3, HTT, PIKFYVE, HSPD1, QSER1, CTBP2, SLC27A4, MYO9B, TBK1, LAIR1, HECTD2, RNF38, TNFRSF1B, RAP1GAP2, SEC23A, RPL3, MED13L, TM7SF3, WDR33, SMAP2, GNG5, LRCH1, FCHSD2, MTHFR, GNB4, BCAR3, RBM6, STX6, XAF1, PARP4, RPL13A, CCM2, CHST15, RAB7A, CD69, SRGAP3, RSF1, NCKAP1L, HS6ST1, ALDH2, TAF1D, SOX4, FGR, SCAF8, DRAM2, KYNU, CSF3R, MYOF, H4C3, PIM1, PITPNB, HERPUD1, OPRM1, LAPTM4A, RNF150, ZNF609, PLAUR, HLA-C, LPAR6, SAT2, PHF20, ASXL2, GBF1, ARL15, DAGLB, KMT2E, SH3TC1, WARS1, PACSIN2, UBE2K, ILK, NPL, ATP6V0E1, MTHFD1L, EPB41L2, HIPK3, KCNJ5, NUBPL, RPS9, TPT1, LRP1, TAL1, TBXAS1, AP1B1, SEC11A, LRRK1, SPMIP2, MACROH2A1, UBE2D2, FNDC3A, GLB1, VTI1A, ZNF90, ARRDC1, TTC7B, NOTCH2, UTRN, PTBP3, NIBAN1, GYPC, ZNF562, ARIH1, LARP4B, CCDC125, CLIC1, SRGAP1, ARPC3, RNPEP, PBRM1, IKZF1, MLLT10, STAT3, PTPN6, RGS10, PITPNA, BTBD1, PGM5, RPL7A, RGS1, AHRR, DENND4B, RASGEF1B, ESR2, ULK4, JUNB, OSBPL3, ZBTB46, ITGAV, NEDD9, GPRIN3, UBE2J1, SLC1A3, AKNA, CD300A, MGAT4A, FPR1, TOP1, RASA3, MGST2, CORO1A, SLC25A37, GRAMD1B, SMG1, CPED1, TMED9, ITGB2, ZFAND6, NLRC5, CARD8, GPN3, CAMK1D, CARD11, FMN1, STK4, TMEM163, SIN3A, FMNL3, SLTM, GNAQ, USP4, ATM, IL6R, H3C12, P2RY12, CTTNBP2NL, SAMSN1, CDC42SE2, SIGLEC8, FOXN3, CTNNB1, TMCC3, PMS1, APOC1, TMEM176B, KANSL1, RASGEF1C, CDK13, ERC1, DPP7, BMPR2, PARP8, VAV1, SLC12A6, CHD2, ABI1, TRIO, TTC17, DYRK1A, NLRP1, PTPN14, IKZF2, JAK3, GAPVD1, LPP, ARRB2, TNFSF10, TIGAR, RGS2, LIMK1, DLGAP4, SLA, RPS2, PLEKHA2, TG, CCDC91, TET2, GBP2, HELZ, ACAP2, YY1AP1, KHDRBS3, SERPINB9, CTNNBIP1, SLC11A2, DHRS7, RASSF8, STING1, TREML1, SLCO2B1, ATF7IP, MAP3K1, SSH2, DENND1A, PPP1R2, PTGES3, WNT2B, DENND4C, RAP1A, TIAM1, BACH1, HLA-DPA1, HPS1, RPL32, RCSD1, RGL2, LCP1, PLSCR1, NAA15, PTAFR, TMIGD3, CD58, SUMO1, ARHGAP22, HLA-DRB5, RNF145, EPSTI1, RPL11, TRIM38, TRIM56, A2M, IL1B, AKR1B1, CAMK2D, RPS24, PRKCH, ACER3, JAZF1, FLI1, BHLHE41, RHBDF2, CMTM6, ATP8B1, FER, KCNMA1, CCNL1, AFG2A, LAPTM5, FAM149A, TRMT1, UBR2, DIP2A, ACTR3, PKN2, CSGALNACT1, RPL41, COG5, GCNT2, NFATC3, PIK3CD, GPR183, MLX, LRP4, MTMR14, ABHD2, ARHGEF10L, CTSC, NF1, CUL4A, ZNF804A, EVL, WDFY2, MIDEAS, NSMAF, MAPKAP1, CLEC9A, SUSD1, EIF4E, FAM135A, CH25H, C1orf56, ALOX5, RPL7, TPM3, TCHP, ATAD2B, SCIMP, SPPL2A, IFRD1, OXR1, SEC14L1, EPS8, RAB10, RILPL2, RAB32, PIAS1, ENTPD1, GSAP, RIPK1, CHST11, HLA-DQA2, AP1G1, TBC1D1, ANKFY1, GCA, SETD5, USP3, MMP24, VPS45, LAT2, STK17A, NRL, CORO1C, ZFAND3, CD74, SLC7A6, CYTH4, PDK1, TRABD, XBP1, GPR132, SPIDR, APPL2, EIF3M, RPL27A, NRF1, KCNMB1, CCND2, B3GNT5, IREB2, TICAM1, FCGR3A, MBNL1, ITGAX, LARP4, DDX6, PRR5, USPL1, PAG1, IQCB1, RPS14, GPR155, NUP98, GLMN, HSPB1, VASH1, H3-3B, BNIP3L, SNAI3, RAB39A, CD86, CPQ, PPP2R5E, STEAP1B, METTL16, RANBP9, CHPT1, SEC22A, SOCS6, ZNF33A, LGALS9, TNFRSF10B, TTC19, CSNK1A1, NAV3, STAG1, OSCAR, CPEB3, STAT1, MLKL, ERCC1, SUMF1, BRCA2, WDR37, CRK, ST3GAL1, GCC2, NUP214, ZZEF1, ITSN2, NFX1, ANGPT2, APOE, PPP1R15A, ZSWIM6, CAPZB, LILRB1, RPS23, TLR4, GATAD2A, BCL6, DNM2, DDB2, EIF4A2, ARHGAP25, LIMS1, SPATA17, ACY3, ARL6IP4, RPRD2, INPP4A, TNFRSF10D, PGCKA1, TMC8, FANCC, H2AZ1, ZNF114, RPL13, MAF, TGFBR1, SLC1A6, HLA-DQA1, CTSZ, OGFR, ATF5, BST2, SOS1, CUTC, ENSA, SUSD3, DSCAM, JUN, USP15, RAPH1, C3AR1, ATF6, SCAF11, ZNF846, MAP2K1, KCTD12, USP6NL, CAP1, AKR1A1, OSBPL8, KCNK13, TMEM65, MARCHF3, PHF21A, S100Z, AOAH, ADNP, BID, USO1, RPL35, SLC35G2, RPL21, EEF1B2, MAP3K5, LRRK2, CUL1, RPS25, GMIP, APMAP, ZNF611, HK1, SEC24D, WDFY4, ARHGAP31, CACNA1A, PARVB, HCLS1, LACTB, MAFB, TUBA1C, RB1, AVL9, ABR, IFNLR1, RPS12, CBL, TMEM156, EMP3, ASH1L, CYTL1, IGSF21, SFMBT2, FLOT1, ARFGEF1, ATP8B4, RPLP1, ZNFX1, PAQR3, DIAPH1, CEPT1, COMMD10, PARP14, VPS29, OS9, C3, HSPA1B, GIMAP4, PLAGL1, UBE2E1, HLA-DQB2, ZNF710, TLR5, BAZ1B, IFNAR2, RHD, PRKCD, ZNF592, YAF2, NUDT3, HPGDS, MED23, ARSB, ROCK1, MMD, SCFD1, DRC9, ELL2, PTGS1, DOK1, DSE, SLC20A1, FAU, RNF111, FGL2, RAB20, SHMT1, SPPL3, AFTPH, H2BC5, XPR1, HDAC9, HS3ST4, ADGRG1, SCIN, RPL8, SDCCAG8, SORCS1, ABL1, TNFSF13B, DOK3, HSPA1A, IMMP2L, RAB3GAP1, AKAP10, FOXO3, RUNX1, PLEKHM2, EEF1A1, VAMP8, ALPK1, CDC42, SH3RF3, MEF2C, METTL9, PPARGC1B, BAIAP2L1, TTC28, PTPRJ, IL18, SLC2A3, TEX14, MYH9, SLC2A9, IL1RAP, PLCB2, SPTLC2, LPIN2, CEBPG, ATG16L2, ABCC4, HLA-A, CTSS, SPTLC3, NIPSNAP3B, HSPA6, ITM2B, ARMC8, CCNH, H2BC11, DCAF6, TBC1D4, SLC29A1, FAM120A, SLC31A1, HMOX1, DNAH11, ELMO1, ST6GAL1, TMEM106A, EXOC6, FNBP1L, GNG2, ST8SIA4, JMJD1C, PSMA1, KLHL6, NR4A1, IFFO1, CSF1R, CNPY3, TNFRSF12A, LIMD2, CELF2, ZNF254, PLEK, IGSF6, IQGAP2, ZNG1E, ZFP36L2, RPS20, CMIP, ANGPTL1, ZFAND2A, POLM, NSD1, OOEP, SMURF2, RASSF3, CNTRL, NFATC2, BCAS2, PPT1, PLEKHA7, P3H2, TLN2, CUX1, PCMTD1, CTDSP1, ELK3, GALNT2, ELL, PLD4, PPP1R18, CEP170, SIGLEC9, NXN, IRF5, ZNF714, RAB11A, MTHFD2, CRLF3, FBXO11, PIK3IP1, LST1, IL27, ERICH1, CHSY3, FAM184B, HLA-DRA, B2M, PPP1R3C, RHOH, UGT2B15, GOLPH3, C1QC, HLA-B, HPS3, ATR, RPS26, KLHL18, PHACTR2, ORMDL1, OXA1L, ATXN7L1, CYTH3, HSD17B11, LMO2, MYO1F, KLHL5, NR3C1, GABBR2, RHOT1, MARCHF7, SFPQ, ABHD3, KDM2B, STK3, ATG7, SERPINA1, RPL5, CHD1, BTG2, SLC4A7, M6PR, SP100, PSMD1, GPSM3, HNRNPA1, ARID3A, S100A4, CACNB4, ZMYM4, TLR1, C9orf72, ADISSP, C12orf75, PLXNB2, SCMH1, SLC17A5, SMYD3, DENND4A, CHSY1, SWAP70, IKBIP, LYN, ATF1, TENM4, LINGO1, SKIL, TRPM2, ARPC2, ESF1, ATP6V1F, MCM9, PANK2, ZFP36L1, ABHD12, RTTN, ZNG1C, ZBTB16, EML4, MYCBP2, TYROBP, FAR2, CPVL, TMPRSS9, PLA2G4A, RAC1, R3HDM2, CTBS, PRRC2C, ANKDD1A, SCAMP2, WASF2, CTNNA1, RPS16, SUFU, CD14, RPS15, AUTS2, ZFP36, RPL34, LCP2, RPS11, PLAT, DHRS3, SORL1, HAMP, UBA3, TNRC18, LRRFIP1, HRH2, DEXI, TET3, CEACAM21, ANKRD10, PRDM11, NOL10, SKIC8, ABI3, CD81, BLTP3B, THEMIS2, CIITA, FCER1G, RPL37A, ARHGAP27, HCK, CHCHD7, MOB1A, CDKN1A, ARHGAP15, ANKRD13C, IRS2, NHSL1, CXCL8, VKORC1L1, ST3GAL6, ATP2B1, NUDT16, UGCG, JARID2, TNFRSF1A, HELQ, RPS8, SLC7A5, HIF1A, PPP6R3, BRD4, SHFL, SDK1, MAML3, ARHGEF40, LMBR1L, ETS2, ARL5A, RPL24, ADAM10, RAB12, MED13, LSM14A, MCF2L2, PTPN12, NSF, NABP1, ENG, SUCLG2, TAGAP, RIN3, PLXDC2, HLA-DMB, SRSF7, CXCR4, SLC8A1, CD37, CDH23, TREM2, PRR14L, HK2, CCDC97, MARK2, FLVCR2, DOCK2, IL4I1, ADRB2, COPA, RPS3, P2RX4, SYTL3, HAVCR2, IRAK3, PSAP, ABL2, TAPBP, TYMP, SNAP23, PELI1, NIPBL, LILRB4, BMP2K, SECISBP2, PRAM1, THRAP3, SUPT3H, CEBPD, PTPN2, AKAP13, MTOR, P2RY6, UST, PIK3R5, ZNF292, OGFRL1, RPS15A, MEF2A, SERPINE1, PIP5K1B, ANKRD44, P4HA1, STK38L, SSH1, CLINT1, RPL19, CLYBL, USP53, ZFHX3, SNX2, GLS, SYK, TANC2, FOXP2, MILR1, ATP10D, TOP1MT, SPSB3, P2RY13, ANKS1A, ZNF821, SBF2, DDAH2, TMSB10, ALOX5AP, KIF21B, NAIP, GMDS, ATF6B, KDM5A, CCR1, PABPC4, MAP3K2, CD276, PTK2B, CGGBP1, FBXW7, SCARB1, RNF216, HEATR5B, SPRED2, XPO4, MLXIP, ENPP1, RAPGEF2, LPCAT2, DISC1, IRAK2, DDX60L, CBFB, SRBD1, CDK6, TBC1D9, NINJ1, PRKCE, TMEM52B, FGD3, TMEM117, LHFPL2, LDHA, SPI1, RPS19, SKI, OSM, MTFMT
